Paper: PMC13726582
Source: Rummagene, which extracts columns of genes from supplementary tables. Genes are given as human symbols even where the study used another organism, and not in the table's order.

Column: v1.xml-Table_14-Regulated_metabolic_enzymes
Genes (11): BCAT1 CYP27C1 FASN G6PD GAPDH IDH1 LDHA NAMPT PSAT1 SCD SHMT2
